Paper: PMC8694501
Gene lists read by software from the paper's tables and supplementary files (Rummagene). Names were converted to human gene symbols, whatever the organism studied; row order is not kept.

Column: CTM2-11-e655-s001.docx-3-PMOC1-Inflammatory
Caption: five independent cohorts and an external AHMU‐PC cohort from our own institute 3 (Tables **S1**)  Supporting Information  Click here for additional data file
Genes (87): LIMS2, S100A16, TPM2, CAVIN3, CPXM1, CRYAB, SNCG, CCL2, MT1M, PCP4, COX7A1, KRT7, WFDC2, LGALS1, TAMALIN, IFI27L2, KRT14, SLC14A1, S100A4, NTF4, ANPEP, CLU, TRIP6, ID1, ACKR1, PLA2G2C, CXCL2, EPHB6, MYL9, GSTM2, TENT5B, DEFB1, CDC42EP5, SCGB3A1, GSTP1, TNS4, S100A6, KRT13, KRT23, MT1X, LAMB3, LCAT, SMTN, PAGE4, KRT17, HSPB1, IGFBP6, DLK2, KRT5, VAMP5, ADAM33, TRIM29, KRT15, TGM4, CLDN5, S100A14, TAGLN, FABP3, PHYHD1, PDLIM7, MT1E, TCEAL2, SYCE1L, SELENOM, SGCA, NBL1, COL7A1, RARRES2, MRGPRF, CXCL1, S100A2, SCGB1A1, VSIG2, PTGDS, ORM2, PDLIM4, SAA1, CCK, MT2A, CFD, CNN1, MT1A, AZGP1, DES, TGFB1I1, CEBPD, PPP1R14A

Column: CTM2-11-e655-s001.docx-3-PMOC2-Activated
Caption: five independent cohorts and an external AHMU‐PC cohort from our own institute 3 (Tables **S1**)  Supporting Information  Click here for additional data file
Genes (79): NEK2, CDC20, SPC24, AURKA, TROAP, CDKN3, ASF1B, CKS2, RAB26, MEX3A, CENPF, PDIA2, KIFC1, BMP6, CENPU, CDT1, NKAIN1, NCAPH, ESM1, FAM111B, SPAG5, LMNB1, TOP2A, KIF4A, CENPA, TK1, RGS11, UBE2T, KIF20A, DEGS1, PPFIA2, CST2, ISG15, GRIN3A, ZNF467, MYBL2, CCDC78, CCNA2, HAGHL, TACC3, PBK, PRC1, B3GNT6, PTK6, BIRC5, RRM2, CCNB1, AURKB, NUSAP1, B4GALNT4, CPNE7, CDCA8, ARHGDIG, COMP, CDCA5, HJURP, PKMYT1, PTTG1, FOXM1, MKI67, IQANK1, PTPRT, CDK1, PLK1, SSTR1, FABP5, DLX1, HES6, UBE2C, MMP11, CRISP3, COL10A1, AMH, MELK, STMN1, TMEM132A, TPX2, E2F1, KLK14

Column: CTM2-11-e655-s001.docx-3-PMOC3-Balance
Caption: five independent cohorts and an external AHMU‐PC cohort from our own institute 3 (Tables **S1**)  Supporting Information  Click here for additional data file
Genes (88): GUCY1A1, DNAJC3, ITPR2, F3, IQGAP2, ZNF770, PTPRN2, ENTPD5, GOLM1, SEL1L3, SEMA3C, ALOX15B, APP, LPAR3, FMOD, OR51E2, EHF, LPCAT3, ELAPOR1, ITPR1, PRUNE2, ACER2, ARG2, RAB27B, AFF3, BHLHA15, LMAN1, CACNA2D1, SLC26A2, VCL, FKBP5, GHR, ZNF106, SLC4A4, CPE, RBM47, BRINP3, DPP4, IGF2R, FAT1, NIBAN1, PCYOX1, PARM1, SLC2A12, RDH11, ACP3, CNTNAP2, SCD, CDH1, CYP1B1, DENND4C, DSG2, SERINC5, GCNT1, ST6GAL1, CPD, RAB3B, SERPINA11, STEAP4, ADAM9, KCND3, PCDHGC3, ABCC4, UGGT1, FZD5, FRK, ABAT, PJA2, ITGB1, DSC2, SPOCK1, ATP8B1, USP34, PGC, CD302, GNE, GP2, ABHD2, NCAPD3, SLC12A2, PLA2G2A, LIFR, GALNT7, HIPK2, SLC30A4, SEL1L, SEC24C, FAM13C

Column: CTM2-11-e655-s001.docx-4-Gene
Caption: five independent cohorts and an external AHMU‐PC cohort from our own institute 3 (Tables **S1**)  Supporting Information  Click here for additional data file
Genes (13): SPOP, APC, PTEN, USH2A, TP53, DCHS2, XIRP2, RYR1, CFH, ABCA13, MUC17, SPTA1, STAB2
